Paper: PMC11062907
Gene lists read by software from the paper's tables and supplementary files (Rummagene). Names were converted to human gene symbols, whatever the organism studied; row order is not kept.

Column: 41586_2023_6877_MOESM3_ESM.xlsx-16_-_Classification_of_analytes-Unnamed_1
Genes (30): IL6, SPARC, CALCA, CCL2, BRD2, CSF2, TNF, PYY, IL4, IL2, LIF, FGF21, CCL3, IL1A, IL1B, EGF, PLOD1, FSTL1, GIP, IL15, VEGFA, IL10, POMC, IL5, CCL5, IL17A, IL18, CSF3, IL13, BDNF
